Paper: PMC9792525
Source: Rummagene, which extracts columns of genes from supplementary tables. Genes are given as human symbols even where the study used another organism, and not in the table's order.

Column: 41467_2022_35715_MOESM13_ESM.xlsx-Fig_2c_and_2d-Fig_2c_and_2d_The_inhibited_root_growth_of_xip_mutant_and_its_sensitivity_to_genotoxic_stress_HU_and_BLM; 41467_2022_35715_MOESM13_ESM.xlsx-Fig_2c_and_2d-Unnamed_7; 41467_2022_35715_MOESM13_ESM.xlsx-Fig_2c_and_2d-Unnamed_14; 41467_2022_35715_MOESM13_ESM.xlsx-Fig_2c_and_2d-Unnamed_22; 41467_2022_35715_MOESM13_ESM.xlsx-Fig_2c_and_2d-Unnamed_44; and 2 more
Genes (18): RPS20, RPS23, RPS17, RPS28, RPS25, RPS16, RPS29, RPS15, RPS24, RPS27, RPS21, RPS26, RPS5, RPS13, RPS18, FAU, RPS19, PSMD1

Column: 41467_2022_35715_MOESM13_ESM.xlsx-Suppl_Fig_10-Unnamed_14
Genes (6): ATRX, ATM, WEE1, RAD51, ATR, PARP2
